Paper: PMC12771331
Source: Rummagene, which extracts columns of genes from supplementary tables. Genes are given as human symbols even where the study used another organism, and not in the table's order.

Column: mmc2.csv--gene
Genes (241): ABCA1 ABI3BP ACTB ADGRG2 ALDOC ALPL ANGPTL5 ANGPTL7 ANKRD35 APOD APOE AQP1 ARF6 ARGLU1 ARHGAP28 ARL4C ARSI ASAP1 ASPN ASS1 ATOSA ATP6V0B AXL B2M B3GNT7 BCKDHB BMP1 BMP6 BOC C1QTNF3 C1QTNF6 C1R CA9 CACNA1C CALD1 CBLB CBX5 CCN4 CCN6 CD55 CDH11 CDH13 CDO1 CELF2 CFAP300 CFAP54 CFAP61 CHI3L1 CILP CILP2 CKB CLEC11A CLEC3A CLU CNMD COL12A1 COL14A1 COL1A1 COL1A2 COL4A1 COL9A1 COL9A3 CPE CREB1 CRIP1 CRISPLD1 CST6 CTHRC1 CTSK CTSV CYBA CYTL1 DDX6 DKK3 DNM1L DPT EBF1 ECM1 ECRG4 EEF2 ELMO1 ELN FAM180A FANCC FBXO32 FGF18 FGF2 FGL2 FNDC1 FRMD3 FRY FTH1 FXYD3 FYN GALNT16 GDF10 GGNBP2 GLIPR2 GLIS1 GLRX GPC1 GPLD1 GPX3 GREM1 HBS1L HMCN1 HMGCR HMGCS1 HNRNPD HNRNPM HS3ST1 HSD3B7 HSPB8 HTRA4 IBSP IGFBP4 IL11 IL1B IL32 ISM1 ITGBL1 ITIH6 ITPR2 JARID2 JCHAIN KDM6B KIF21A KLF12 LAMB1 LAMP1 LGALS1 LINGO2 LMO7 LOX LRP1B LTBP1 LUM MALL MARCKSL1 MEF2C MGP MIA MITF MLLT10 MOXD1 MT3 MTHFD2L MTUS1 MYOC MZB1 NASP NAV2 NCMAP NPNT NRG1 NTN1 ODC1 OGN OLFML3 OMD OPCML PAK3 PAPPA2 PARM1 PEG3 PELI2 PHLDA3 PHOSPHO1 PIEZO2 PLA2G4A PLA2G7 PLAUR PLIN2 PNRC2 POLR2A POSTN PPP1R10 PRG4 PROS1 PRPF18 PRRX1 PRXL2A PSTPIP2 PTH1R PTN PTPRJ RALGPS2 RAMP1 RBP4 RFC3 RGS7 RHOB RNF180 RPL34 RPL39 RUNX2 RYK S100B SCG5 SCPEP1 SCRG1 SELENOP SEMA3A SERINC5 SERPINA3 SERPINF1 SH3PXD2B SHROOM4 SIK3 SIRPA SLC43A3 SLC44A2 SLC8A3 SLIT3 SMPD3 SNORC SNX6 SOD3 SRPX SRPX2 STK4 THBS1 THBS4 TMEM119 TNFAIP6 TNFRSF11B TSPAN15 TUBA4A UNC5B UNC5C USP53 UST VEPH1 VIT VMP1 VWCE WIF1 WNT11 ZEB2 ZNHIT6 ZZZ3

Column: mmc3.csv--4C_vs_4E___Up
Genes (1084): AASDHPPT ABCE1 ABCF1 ABI2 ACADL ACADM ACAP2 ACIN1 ACSL4 ACTR2 ACTR3 ADAM17 ADAM9 ADAMTS1 ADAMTS6 ADGRA3 ADGRL2 ADIPOR2 ADK ADRB2 AEBP2 AFF3 AFF4 AGA AGO3 AHCTF1 AHCYL2 AHI1 AIDA AIMP1 AK4 AKAP8L AKAP9 AMOTL1 ANGPTL1 ANKHD1 ANKRD11 ANKRD12 ANKRD42 ANKRD44 ANO3 ANP32A ANP32E AP1G1 AP2B1 APBB2 APC APLF APLP2 APP APPL1 ARB2A ARCN1 ARFGEF1 ARFIP1 ARHGAP26 ARHGAP5 ARID2 ARID4A ARID4B ARID5B ARIH1 ARL13B ARL14EP ARL15 ARL5B ARL6IP1 ARL6IP5 ARMCX3 ARSL ASCC3 ASH1L ASPH ATAD2B ATE1 ATF1 ATF2 ATF6 ATF7IP ATOSA ATP11B ATP2B1 ATP5F1A ATP5ME ATP5MF ATP5PB ATP6V0A1 ATP6V1D ATP6V1E1 ATP6V1F ATRX ATXN1 ATXN2 B2M B3GNT5 BACH1 BAZ1A BAZ1B BAZ2B BBOX1 BBX BCAS2 BCL2 BCLAF1 BDP1 BEST1 BIRC2 BIRC6 BLMH BLTP1 BLTP3B BLZF1 BMP2 BMP5 BMP6 BNC2 BNIP2 BOD1L1 BPTF BRAF BRD10 BRD2 BZW1 BZW2 CADM1 CALCOCO2 CALM2 CALU CAMK1D CAMK2D CAMSAP2 CANX CAP1 CAPRIN1 CBX1 CCAR1 CCDC47 CCDC82 CCDC88A CCN3 CCN6 CCND2 CCNG1 CCNT1 CCPG1 CCSER2 CCT2 CCT6A CD2AP CD44 CD74 CDC27 CDC42 CDC42BPA CDC50A CDC5L CDC73 CDK12 CDK13 CDKAL1 CEBPZ CEMIP2 CEP170 CEP290 CEP350 CEP95 CERT1 CETN2 CFAP300 CFAP36 CFLAR CGGBP1 CGNL1 CHD1 CHD2 CHD3 CHD4 CHD6 CHI3L2 CHMP2B CHMP5 CHRDL2 CKAP2 CLASP2 CLINT1 CLIP1 CLTC CMC2 CMIP CNN3 CNOT1 CNOT4 CNTLN CNTRL COL11A1 COPA COPB1 COPB2 COPS2 CPED1 CPNE8 CPSF6 CREB1 CREM CRIM1 CRISPLD1 CSDE1 CSGALNACT1 CSTB CTDSPL2 CTR9 CTSV CUL1 CUL5 CWC15 CWC22 CWC27 DAAM1 DARS1 DBF4 DCUN1D1 DDR2 DDX1 DDX18 DDX21 DDX23 DDX24 DDX27 DDX3X DDX42 DDX46 DDX5 DDX6 DEK DENND4A DENND5A DENR DHX29 DHX36 DHX9 DIAPH1 DIAPH2 DLG2 DMXL2 DNAI7 DNAJA1 DNAJA2 DNAJB1 DNAJB14 DNAJC10 DNAJC13 DNAJC2 DNAJC3 DNAJC7 DNM1L DNM3 DNMBP DOCK7 DPYD DRAM2 DST DYM DYNC1I2 DYNC2H1 DYNC2I1 DZIP3 EAPP EBF1 EEA1 EGLN3 EHBP1 EIF1AX EIF3A EIF3J EIF4G1 EIF4G2 EIF4G3 EIF5B ELF2 ELK4 ELL2 EMC2 EML4 ENPP2 EP300 EPAS1 EPB41 EPC1 EPC2 EPHA5 EPRS1 EPS8 ERBIN ERC1 ERG ERLEC1 ESCO1 ESF1 ETF1 ETV3 ETV6 EXOC5 FAM107B FAM114A1 FAM120A FAM135A FAM13B FAR1 FAT1 FBN1 FBXL17 FBXL5 FBXL7 FBXO30 FBXO9 FBXW7 FCHSD2 FGFR1OP2 FHIP1A FHIT FIP1L1 FKBP14 FKBP3 FKBP5 FLNB FLRT2 FMNL2 FNBP1L FNDC3A FNIP1 FNIP2 FOXP1 FRG1 FRMD6 FRY FRYL FUBP1 FXR1 FYTTD1 G3BP2 GADD45A GALNTL6 GBF1 GCC2 GCH1 GDAP2 GDI2 GFPT2 GHR GIGYF2 GJA1 GLI3 GLS GMPS GNA13 GNB1L GNG2 GNL3 GOLGA2 GOLGA3 GOLGA4 GOLGB1 GOLM2 GOPC GPAT3 GPBP1 GPC6 GPCPD1 GPSM2 GSPT1 GSTO1 GTF2B GTF2H1 H1-4 HADHA HBS1L HDLBP HECTD1 HERC1 HERC2 HERC4 HERPUD1 HIVEP2 HLTF HMCN1 HMGA2 HMGB1 HMGB2 HMGN2 HMOX1 HNRNPA1 HNRNPA2B1 HNRNPA3 HNRNPC HNRNPDL HNRNPF HNRNPH1 HNRNPK HNRNPM HNRNPR HNRNPU HNRNPUL2 HOOK3 HSD17B12 HSP90AA1 HSP90AB1 HSP90B1 HSPA5 HSPA8 HSPA9 HSPD1 HSPH1 HTATSF1 HUWE1 IBTK ID2 ID3 IDS IER3 IER3IP1 IFRD1 IFT38 IFT88 IK IKBIP IL13RA1 IL1B IL1RAP IL6ST ILF3 ILRUN IMMT INO80D INPP4B INTS6 IPO7 IQGAP1 IRAK2 ISM1 ITGA1 ITGB1 ITPR1 ITSN1 ITSN2 JAK1 JAK2 JAZF1 JMJD1C JPT1 JTB KANSL1L KAT6A KAT6B KBTBD2 KCNQ5 KCNT2 KIAA1143 KIF13A KIF21A KLF12 KLF5 KMT2A KMT2C KPNA1 KPNA4 KPNB1 KTN1 LACC1 LAMA4 LAMP2 LAMTOR4 LAP3 LARGE1 LARP1B LARP7 LARS1 LASP1 LCORL LGR4 LIMCH1 LIN7C LINGO2 LMAN1 LNPK LPP LRBA LRCH3 LRP1 LRP1B LRPPRC LRRC1 LRRC8C LRRC8D LUC7L2 LUC7L3 LYST LZTFL1 MACF1 MACROD2 MAGI2 MAGI3 MAN1A1 MAN2A1 MAP1A MAP1B MAP2K4 MAP3K5 MAP4K3 MAP4K4 MAP7D3 MAPK6 MARCHF3 MARCHF7 MARCKSL1 MAST4 MATR3 MBNL1 MBNL2 MCC MCU MDN1 MED1 MED13L MED15 MEF2C MEIS2 MET METAP2 MGA MGAT4A MGAT5 MIA2 MIA3 MICAL3 MICU1 MIER1 MKX MLLT10 MME MMP16 MMP3 MON2 MORF4L1 MORF4L2 MOXD1 MPHOSPH10 MPHOSPH8 MRPS6 MSANTD2 MSI2 MSN MTHFD2L MTREX MYCBP2 MYO1E MYO5A MYO6 MYO9A N4BP2L2 NAA15 NAA50 NAALADL2 NAP1L1 NAP1L4 NARS1 NASP NBAS NBEA NCALD NCKAP1 NCOA1 NCOA2 NCOR1 NDUFA6 NEDD9 NEK1 NET1 NF1 NFAT5 NFE2L1 NFE2L2 NFKB1 NFKB2 NFKBIA NFKBIZ NID2 NIPBL NOL11 NOL7 NOL8 NOLC1 NOTCH2 NPAS3 NPEPPS NPM1 NRBP1 NRDC NRG1 NRK NSD1 NSMCE2 NT5C2 NT5C3A NUB1 NUCB2 NUCLEOLIN NUDC NUFIP2 NUMB NUP153 NUP98 OAT OCIAD1 OGFRL1 OGT OLA1 OPA1 OPTN OSBPL1A OSBPL6 OSBPL8 OSBPL9 OSER1 OXR1 PAF1 PAFAH1B1 PAIP2 PALLD PALS1 PAPPA PAPSS2 PARD3B PARP4 PARP8 PATL1 PBRM1 PCF11 PCM1 PCSK5 PDAP1 PDCD10 PDCD4 PDCD6IP PDE4B PDE4DIP PDE7A PDGFC PDIA3 PDPK1 PDPN PDS5A PDS5B PDXDC1 PDZD8 PEBP1 PEG3 PHACTR2 PHF20L1 PHF21A PHF3 PHIP PIBF1 PICALM PIK3R1 PITRM1 PJA2 PKN2 PKP4 PLA2R1 PLCB1 PLCE1 PLEKHH2 PLIN2 PNISR PNN PNRC2 POC5 POLB POLD3 POLR2A PPFIBP1 PPIL4 PPM1K PPME1 PPP1CB PPP1R10 PPP1R2 PPP2R2A PPP2R5C PPP3CA PPP4R2 PPP4R3B PPP6R3 PRDM2 PRICKLE2 PRKCH PRKCI PRKG1 PRKN PRNP PRP4K PRPF18 PRPF38A PRPF38B PRPF40A PRRC2B PRRC2C PRXL2A PSIP1 PSMD1 PSMD12 PSMD4 PSME4 PTBP2 PTGS2 PTMA PTN PTPDC1 PTPN13 PTPN2 PTPRD PTPRM PUM1 PUS7L PXK QSER1 RAB10 RAB13 RAB18 RAB3GAP1 RABGAP1 RABGEF1 RAD21 RALBP1 RALGAPA1 RAP1B RAPGEF6 RASA2 RASSF8 RB1 RB1CC1 RBBP4 RBBP6 RBBP7 RBL2 RBM25 RBM27 RBM5 RBM6 RBMX RBP4 RDX REL RELL1 REV3L RFC1 RFTN2 RIC1 RICTOR RIF1 RIOK3 RIPK2 RLF RLIM RND3 RNF115 RNF13 RNF19B RNF20 RNF216 RNF217 RNFT1 RNMT ROBO1 ROCK1 ROCK2 RPL17 RPL22L1 RPS27L RPS5 RPS6KA3 RPS6KA5 RPSA RRBP1 RRP15 RSF1 RSRC2 RTF1 RTF2 RTL5 RTN3 RUSC2 RWDD1 S100B SARS1 SCAF11 SCAF4 SCAF8 SCFD1 SCG5 SCN2A SCPEP1 SDCBP SDF2 SEC22B SEC23B SEC24A SEC31A SEC63 SECISBP2L SEL1L SEMA3A SEMA3C SENP2 SEPTIN6 SEPTIN7 SERBP1 SERPINB6 SESN2 SESN3 SESTD1 SET SETBP1 SETD2 SETD5 SF3B1 SF3B2 SFPQ SGCD SGK3 SGMS2 SH3RF3 SHOC2 SIK2 SIRAL2 SKIL SKP1 SLAIN2 SLC16A1 SLC25A13 SLC26A2 SLC30A7 SLC39A1 SLC39A6 SLC4A7 SLC7A2 SLMAP SLTM SMARCA1 SMARCA2 SMARCC1 SMARCE1 SMC1A SMC3 SMC4 SMC5 SMC6 SMCHD1 SMIM10L1 SMIM30 SMNDC1 SMOC1 SMYD3 SNAPC1 SNED1 SNRNP200 SNW1 SNX1 SNX14 SNX2 SNX6 SNX9 SOBP SON SOX5 SOX6 SPAG9 SPART SPEN SPIDR SPIRE1 SPRED1 SPTAN1 SPTSSA SPTY2D1 SREK1 SRPK1 SRPRA SRRM1 SRSF11 SRSF3 SRSF5 SRSF6 SSB SSBP2 SSH2 SSR1 SSRP1 ST13 STAG1 STAG2 STAM2 STAU2 STEAP2 STK17B STK3 STK39 STK4 STRN3 STXBP3 STYX SUCO SUGT1 SUPT16H SUPT5H SUPT6H SVIL SWAP70 SWI5 SYAP1 SYNCRIP SYNE1 SYTL2 TACC2 TAF1 TAF11 TAF15 TAF7 TARS1 TASOR2 TAX1BP1 TBC1D15 TBX15 TCEA1 TCEAL9 TCERG1 TCF12 TCF7L2 TDG TENT5A TEX14 TEX2 TFRC TGFB2 TGS1 THBS1 THOC2 THOC7 THRAP3 TIAM1 TIPARP TLCD4 TLK1 TLN1 TM9SF4 TMED5 TMEM131 TMEM41B TMEM87A TMF1 TMSB10 TMTC2 TMX4 TNFAIP8 TNIK TNIP1 TNKS TNRC6B TOGARAM1 TOP1 TOP2B TOPBP1 TOPORS TOR1AIP1 TOX4 TP53BP1 TPP2 TPR TRA2A TRAFD1 TRAPPC9 TRIP11 TRIP12 TRPM7 TSC22D2 TSG101 TSHZ1 TSLIG3A TSNAX TTBK2 TTC1 TTC3 TUBB4B TUT4 TXN TXNL1 TXNL4B TXNRD1 U2SURP UACA UBAP2 UBB UBE2D1 UBE2G1 UBE2K UBE2V2 UBN2 UBR3 UBR4 UBR5 UBXN4 UFL1 UFM1 UGGT2 ULK2 UNC5C UPF2 USO1 USP14 USP16 USP33 USP34 USP47 USP48 USP53 USP7 USP8 USP9X UTP18 UTRN UVRAG VCL VCP VDAC1 VIRMA VPS13B VPS13C VPS13D VPS36 VPS41 VWCE WAC WAPL WASL WDR33 WDR43 WDR70 WNK1 XPC XPR1 XRN1 XRN2 YAP1 YES1 YPEL5 YTHDC1 ZBTB1 ZC3H12A ZC3H13 ZC3H14 ZCCHC17 ZDHHC20 ZFC3H1 ZFP36 ZFR ZFX ZHX1 ZKSCAN1 ZMAT2 ZMYM2 ZNF106 ZNF146 ZNF207 ZNF292 ZNF326 ZNF385B ZNF451 ZNF638 ZNF644 ZNF654 ZNHIT6 ZNRF3 ZRANB2 ZZZ3

Column: mmc3.csv--8C_vs_4C__Up
Genes (405): AARS1 ABI3BP ABL2 ACLY ACSF2 ADAMTSL3 ADGRG2 ADIPOR1 AFDN AGPAT4 AK1 ALDH18A1 ANGPTL2 ANGPTL5 ANGPTL7 ANKRD37 ANXA8 ARHGAP17 ARHGAP42 ARID5A ARPC5 ART3 ASS1 ATF4 ATP10A ATP5PF AVPI1 B3GNT7 B4GALNT3 BBIP1 BCAR3 BCL2L1 BCR BDKRB1 BGN BNIP3 BSG CAB39L CAPG CAPNS1 CARMIL1 CAST CAV1 CAV2 CAVIN1 CAVIN3 CCDC59 CCN1 CCN2 CD109 CD9 CDC42SE1 CDH11 CEBPG CFAP54 CFAP61 CFAP69 CGREF1 CHAD CHADL CILP CILP2 CKB CLEC3A CLOCK CMPK1 CMTM7 CNPY4 COL15A1 COL16A1 COL2A1 COL3A1 COL4A1 COL5A2 COL6A3 COL9A1 COL9A2 COL9A3 COLEC12 COLGALT2 COPS4 COXFA4L2 CPNE2 CRACD CREG1 CRIP2 CSGALNACT2 CYTH2 CYTL1 CZIB DAB2 DCXR DDAH1 DGKI DIO2 DLG1 DLX5 DOK1 DSTN DUSP14 DYNC1I1 ECRG4 EEF2K EIF2S2 EMP1 ENO1 ENOX1 EOLA1 ERRFI1 EXTL1 EZR FAM162A FAM180A FAP FBLN1 FBLN7 FDFT1 FGF2 FHL1 FMOD FRZB FXYD1 FXYD3 FZD7 GABARAPL2 GALNT16 GALNT18 GALNT2 GARS1 GAS1 GJB3 GLIS1 GLRX2 GORASP2 GPATCH2 GPLD1 GPRC5A GPX4 GREM1 GRK5 GSTM3 GUK1 HAS2 HBEGF HEBP2 HHIP HIF1A HIGD1A HMGN3 HS3ST1 HSD17B10 IARS1 IBSP IFT74 IGFBP7 IGSF10 ILK INSIG1 ITIH6 ITM2A IVNS1ABP JADE1 KANK1 KDELR1 KDELR2 KDELR3 KGD4 KIAA0040 KIFAP3 KLF2 KLF3 KLF7 KRTCAP2 LDLRAD4 LMNA LNX1 LOX LOXL2 LOXL3 LRP8 LRRC49 LRRC59 LRRFIP2 LSM4 LSM8 LTBP1 LZIC MAGED2 MALL MAN1A2 MAP3K14 MATN2 MDFI MED19 MED25 MED28 MED4 MEDAG MEF2A MFGE8 MIA MIF MNAT1 MOB2 MPC1 MRPL54 MRPS23 MTHFD1L MTHFD2 MTLN NAV2 NDRG2 NDUFB6 NDUFB7 NDUFB9 NDUFV2 NEXN NFATC2 NGEF NIBAN2 NINJ1 NR4A1 NT5E NTN4 NUFIP1 OMD OPCML OXCT1 P3H2 P4HA2 PAFAH1B3 PAK1IP1 PAK3 PCNP PCOLCE PCOLCE2 PDIA4 PDLIM2 PDLIM4 PDLIM7 PEBP4 PFDN5 PFKP PHAX PID1 PIGC PKD2 PLA2G12A PLA2G4A PLA2G7 PLAUR PLCD1 PLEKHA1 PLOD2 PLP2 PMP22 POLR1F POLR2F POLR2I POSTN PPARGC1A PPIA PPIC PRELP PRKCA PROK2 PRRX1 PSMC1 PSMD6 PTH1R PXYLP1 PYCR2 RAB34 RABAC1 RAI14 RALGPS2 RAMAC RAMP1 RAPGEF2 RAPH1 RASAL2 RBIS RBM3 RCAN1 RCN3 REEP5 REST RETREG1 REXO2 RFC3 RFLNB RGS3 RHOB RHOJ RIOK1 RNF144B RNF19A ROMO1 RORA RPL28 RPL39 RPS27A RPS29 S100A1 S100A10 SC5D SCAMP1 SCHIP1 SCIN SCOC SCRG1 SEC14L1 SEC23IP SEMA3D SERPINA3 SERPINB5 SERPINE1 SERPINF1 SERTAD4 SF3B5 SGK1 SH3BGRL3 SH3RF1 SHROOM4 SKIC8 SLC20A1 SLC25A36 SLC25A4 SLC29A1 SLC30A9 SLC38A1 SLC39A7 SLC44A2 SLIRP SMAD7 SMIM1 SMIM12 SMPD3 SMTN SNORC SNX30 SOCS5 SPARC SPATA13 SPATS2L SPINT2 SPPL2A SQLE SRA1 STK38L STMP1 STXBP6 SUMO3 SUSD5 SYBU TANC1 TBCB TCIM TFG TGFBR1 TGM2 TIAM2 TM2D1 TM2D3 TMEM100 TMEM119 TMEM120B TMEM230 TMEM39A TMEM45A TNFRSF12A TPM4 TRPV4 TSC22D3 TSPAN2 TUBA1C TUBB2A TUBB6 TULP3 TVP23C UBA5 UBE2E2 UBE2F UFSP2 UGDH UGP2 ULK4 USP13 USP18 USP24 VAT1L VCAN VEPH1 VPS37B WDR1 WLS WWP2 XBP1 XPOT XYLT1 YIF1B YIPF3 YIPF5 YWHAQ ZFYVE21

Column: mmc3.csv--4C_vs_4E_Up_8C_vs_4C_Up
Genes (51): ATF3 CBX5 CCDC186 CENPP CFDP1 CHD9 COBLL1 CYFIP1 DCN DIXDC1 DNTTIP2 DOCK8 ECM2 ENPP1 FAM204A FRMD4B GBE1 GFPT1 GNL2 HDAC2 HMGCR HMGCS1 ITPR2 NUCKS1 OGN PALMD PARM1 PGK1 PGRMC2 PRG4 PROS1 PSTPIP2 RAB23 RAP1A RARG RNF180 RTCB SEC23A SLK SMOC2 SPECC1L SPTLC3 SRPX2 ST6GAL1 STK26 TAF1D TET2 TPM3 UXS1 WBP11 ZNF385D
